Gene lists read by software from the paper's tables and supplementary files (Rummagene). Names were converted to human gene symbols, whatever the organism studied; row order is not kept.

Genes (1103): ABCA1, ABCA10, ABCA2, ABCA4, ABCA6, ABCA9, ABCB1, ABCB5, ABCC3, ABCC4, ABCC9, ABCG2, ABTB2, ABTB3, ACACB, ACBD7, ACER2, ACOT11, ACOX2, ACSBG1, ACSF2, ACSL5, ACSS1, ACVR1, ADA2, ADAM28, ADAMTS3, ADAMTS4, ADAMTSL1, ADAMTSL2, ADAP2, ADCY4, ADCY7, ADGRA3, ADGRL4, ADGRV1, ADIRF, ADORA2B, AFAP1L1, AGT, AIF1, AIFM3, AKAIN1, AKAP13, AKAP7, AKR1C1, AKR1C2, ALDH1A1, ALDH1A2, ALDH1L1, ALOX5, ALOX5AP, ALPL, AMER2, AMOTL1, AMZ2, ANGPTL4, ANKRD29, ANKRD44, ANLN, ANTXR2, ANXA1, ANXA2, ANXA3, AOAH, APBB1IP, APLP1, APOE, APOLD1, AQP4, ARAP3, ARHGAP10, ARHGAP15, ARHGAP22, ARHGAP23, ARHGAP25, ARHGAP27, ARHGAP31, ARHGAP6, ARHGDIB, ARHGEF26, ARHGEF6, ARRB2, ARRDC5, ASIC4, ASPA, ASPN, ATF3, ATP10A, ATP10B, ATP13A4, ATP13A5, ATP1B2, ATP6V1C2, ATP8B4, B4GALT1, BCAN, BCAS1, BCHE, BDH2, BEND7, BEST1, BEST3, BHLHE41, BHMT2, BIN2, BLM, BLNK, BMP2K, BMP7, BMPR1B, BNC2, BOK, BROX, BST1, BST2, BTNL9, C10orf90, C12orf75, C14orf39, C14orf93, C1QA, C1QB, C1QC, C1QL1, C1QTNF1, C1S, C21orf91, C22orf31, C2CD2, C3, CA2, CA4, CABLES1, CACHD1, CACNG4, CACNG5, CALB2, CALCRL, CALD1, CAPN3, CAPZB, CARD11, CARD8, CARNS1, CASP10, CASS4, CATSPERB, CAVIN1, CBR1, CCDC50, CCDC68, CCDC80, CCN2, CCN4, CD109, CD200R1L, CD22, CD320, CD34, CD36, CD38, CD4, CD53, CD58, CD74, CD82, CD84, CD86, CDC42EP4, CDCA7, CDCP1, CDH1, CDH19, CDH5, CDH6, CDK18, CDKN1C, CELF3, CEMIP, CERCAM, CFAP251, CFAP47, CFAP54, CFI, CGAS, CHADL, CHRNA2, CHST11, CIITA, CLCN5, CLDN10, CLDN11, CLDN5, CLDND1, CLEC14A, CLEC1A, CLEC3B, CLEC7A, CLIC5, CLMN, CLMP, CMKLR1, CMTM5, CMTM7, CMTM8, CNDP1, CNKSR3, CNP, CNTN2, COL13A1, COL14A1, COL15A1, COL1A1, COL20A1, COL25A1, COL27A1, COL3A1, COL4A2, COL4A3, COL4A4, COL4A6, COL5A1, COL5A3, COL6A1, COL6A3, COL7A1, COL8A1, COL9A1, COL9A2, CORT, COTL1, COXFA4L2, CPED1, CPLX3, CPNE2, CPS1, CREB3L2, CREB5, CRH, CRHBP, CRIP1, CRISPLD2, CRYAB, CRYM, CSF1, CSF1R, CSF2RA, CSF3R, CSPG4, CSRP1, CST3, CTNNA3, CTSC, CTSK, CTSS, CX3CR1, CXCL12, CXCL14, CXorf58, CYBB, CYBRD1, CYFIP1, CYP1B1, CYP27A1, CYP2J2, CYTH4, CYTL1, CYYR1, DAAM2, DAB2, DACH1, DACT1, DAPL1, DBNDD2, DCSTAMP, DDR2, DDX60L, DENND2A, DENND2C, DHRS3, DHRS9, DIO2, DIPK2B, DLC1, DLEU7, DLL4, DNAH11, DNAJB1, DOCK1, DOCK2, DOCK4, DOCK5, DOCK8, DPYS, DUSP1, ECE1, EDN3, EDNRA, EDNRB, EFEMP1, EFHD1, EFS, EGFL7, EHD2, ELF1, ELFN1, ELK3, ELN, ELOVL1, ELOVL7, EMC10, EMID1, EMP1, EMX2, ENPP2, ENPP6, ENTREP1, EPN2, EPS8, ERBB3, ERG, ERMN, ESRRB, ETNPPL, EVI2A, EYA1, EYA2, EYA4, EZR, F13A1, F2R, F3, FA2H, FAM107A, FAM107B, FAM114A1, FAM124A, FAM162B, FAM177B, FAM180A, FAM20A, FAP, FAXDC2, FBLN2, FBLN5, FBN2, FCGBP, FCGR2A, FCGRT, FERMT1, FERMT2, FEZF2, FGD2, FGD3, FGD4, FGD6, FGF1, FGF13, FGFR2, FGFR3, FHL5, FKBP5, FLT1, FLT3, FLT4, FLVCR2, FMNL3, FMO2, FOLH1, FOXC1, FOXN3, FOXO1, FREM1, FRK, FRMD3, FRMD4B, FSTL1, FYB1, GAB3, GAD2, GAL3ST4, GALNT15, GALNT6, GAREM2, GAS2L3, GBP4, GCH1, GCNT1, GCNT2, GFAP, GFRA1, GGTA1, GIMAP7, GIMAP8, GJA1, GJB1, GJB6, GJC1, GLDN, GLI3, GLIS3, GLTP, GLUD1, GLUL, GNA14, GPC3, GPC4, GPC5, GPCPD1, GPER1, GPNMB, GPR149, GPR34, GPR37, GPR37L1, GPR85, GPRC5B, GPRC5C, GPX3, GRAMD2B, GRIK1, GRIN2C, GRPR, GSTM2, GSTP1, GUCY2F, HAPLN1, HAPLN2, HAVCR2, HCK, HCLS1, HEG1, HEPH, HERPUD1, HES4, HEY1, HGF, HHATL, HIF3A, HIGD1B, HIP1, HIPK2, HMCN1, HNF4G, HPGDS, HPSE2, HSD17B3, HSPA1A, HSPA1B, HSPA2, HTR2C, HVCN1, ICAM2, ID1, ID3, ID4, IDUA, IFI16, IFI27, IFI44L, IFNGR1, IGDCC4, IGF2BP2, IGFBP4, IGSF10, IKBIP, IKZF1, IL13RA1, IL17RA, IL17RB, IL18, IL1R1, IL26, IL33, IL4R, IL6ST, INHBA, INPP5D, IPCEF1, IQGAP2, IRAG1, IRF8, ISLR, ISM1, ISYNA1, ITGA2, ITGA6, ITGA8, ITGAL, ITGAM, ITGAX, ITGB2, ITGB4, ITGB5, ITIH2, ITM2A, ITPKB, ITPR2, ITPR3, ITPRIPL2, JAG1, KAT2B, KCNH8, KCNJ10, KCNJ2, KCNK13, KCNK17, KCNK2, KCNQ1, KCNS3, KCTD12, KCTD9, KIF13B, KIF6, KIT, KLF2, KLF5, KLK6, KLKB1, KLRC3, KMO, KREMEN1, KRT17, LAMA1, LAMA3, LAMA4, LAMB2, LAMC1, LAMP2, LAMP5, LAPTM4A, LAPTM5, LARP6, LAT2, LCN12, LCNL1, LDB3, LDLRAP1, LGALS1, LGALS3, LHFPL2, LHFPL3, LHFPL6, LILRB1, LILRB4, LITAF, LLGL2, LMNA, LMNTD1, LMO2, LPAR1, LPAR5, LPAR6, LPCAT2, LPL, LRAT, LRIG1, LRIG3, LRMDA, LRP2, LRP4, LRRC63, LSP1, LST1, LTBP2, LTC4S, LUZP2, LY86, LYN, MAG, MAL, MAML2, MAML3, MAP3K20, MAP6D1, MARCHF3, MARCKSL1, MBP, MCL1, MCOLN3, MDFIC, MECOM, MEGF11, MEI1, MEIS1, MFSD2A, MGLL, MGST1, MICALL2, MILR1, MKNK1, MLC1, MLKL, MMD2, MMP2, MMP28, MMRN2, MOBP, MOG, MRC1, MROH9, MS4A7, MSI1, MSI2, MSR1, MT1F, MT1G, MT1X, MT3, MTUS1, MUSTN1, MX1, MXRA5, MXRA8, MYCT1, MYL12A, MYL9, MYO1B, MYO1C, MYO1E, MYO1F, MYO3B, MYO5B, MYOM1, MYRF, MYT1, NAIP, NBPF14, NCAN, NCKAP1L, NCKAP5, NCMAP, NDE1, NDRG1, NDRG2, NEDD4, NEDD9, NEK3, NET1, NEURL1B, NFATC2, NFKBIA, NHERF1, NHERF2, NHSL1, NID2, NINJ2, NKAIN1, NKAIN3, NKX6-2, NLRC5, NMU, NOD1, NOTCH3, NOTCH4, NPFFR2, NPL, NPR3, NPSR1, NRP2, NRROS, NSMCE1, NT5E, NTN1, NTNG2, NTSR2, NUPR1, NWD1, NXN, NXPH2, OAF, OCLN, OGN, OLFML2A, OLFML3, OLIG1, OLIG2, OLR1, OPALIN, OSMR, OSTN, OTULINL, P2RY12, P2RY13, P2RY14, PADI2, PALMD, PAMR1, PAPLN, PAQR5, PARD3, PARD3B, PARP10, PARP12, PARP9, PAX6, PBXIP1, PCDH15, PCOLCE, PCOLCE2, PCP4, PCSK6, PDE4C, PDE7B, PDE8A, PDE8B, PDGFD, PDLIM1, PDZRN3, PEAR1, PENK, PHF21B, PHKA1, PHKG1, PHLDA1, PHLDB1, PHLPP1, PHYHD1, PI16, PIEZO2, PIK3AP1, PIK3CD, PIK3R3, PIK3R5, PILRA, PIP4K2A, PITPNC1, PIWIL1, PKP2, PLA2G4A, PLAAT3, PLAC9, PLCB2, PLCB4, PLCE1, PLD1, PLEKHA4, PLEKHA7, PLEKHB1, PLEKHG2, PLEKHG3, PLEKHH1, PLEKHH2, PLIN5, PLLP, PLOD1, PLP1, PLPP2, PLPP3, PLPP4, PLSCR1, PLTP, PLXDC1, PLXDC2, PLXNB1, PLXNB3, PMP2, PMP22, PODXL, POGLUT3, PON2, POSTN, PPP1R13L, PPP1R14A, PPP1R16A, PPP1R3C, PRDM16, PRELID2, PREX2, PRIMA1, PRKCD, PRLR, PROCR, PRODH, PROS1, PROSER2, PROX1, PRR5L, PRTG, PSD2, PSME1, PTAFR, PTGDS, PTGER3, PTGFR, PTH1R, PTHLH, PTPRB, PTPRC, PTPRU, PTPRZ1, PVALB, PXK, PXN, PYGM, PYGO1, QDPR, QRFPR, R3HDML, RAB34, RAB39A, RADIL, RAMP2, RANBP3L, RAPGEF3, RASEF, RASGEF1C, RASGRP3, RASIP1, RASSF2, RASSF3, RBM47, RBMS2, RELL1, RERGL, RFTN2, RFX2, RFX4, RGCC, RGL3, RGMA, RGPD3, RGS10, RGS16, RGS20, RGS3, RGS5, RGS8, RGS9, RHBDF2, RHOC, RHOU, RIN3, RIPOR3, RLBP1, RNASE1, RNASET2, RNF135, RNF144B, RNF152, RNF182, RNF220, RNF43, ROBO4, ROR2, ROS1, RP2, RPH3AL, RPS6KA1, RRBP1, RREB1, RTKN, RUBCNL, RUNX1, RUNX2, RYR1, S100A6, S100B, S100Z, SAMD3, SAMD9L, SAMSN1, SCARA3, SCD, SCN4A, SDC2, SDC4, SELENOP, SELPLG, SEMA3B, SEMA3D, SEMA3E, SEMA3G, SEPTIN4, SERPINB6, SERPINB9, SERPINE1, SERPING1, SERPINH1, SFMBT2, SFRP1, SFXN5, SGPP2, SH2B3, SH3BP2, SH3TC1, SH3TC2, SHC4, SHE, SHISA8, SHROOM3, SHROOM4, SLC10A4, SLC12A4, SLC12A7, SLC13A5, SLC14A1, SLC15A5, SLC16A1, SLC16A12, SLC16A14, SLC16A2, SLC16A4, SLC16A9, SLC19A1, SLC19A3, SLC1A2, SLC1A3, SLC22A3, SLC25A18, SLC25A48, SLC2A1, SLC2A5, SLC30A10, SLC30A3, SLC31A2, SLC35D2, SLC38A11, SLC38A5, SLC39A12, SLC39A8, SLC40A1, SLC41A1, SLC44A1, SLC48A1, SLC4A4, SLC5A11, SLC5A6, SLC6A16, SLC6A20, SLC6A6, SLC7A1, SLC7A10, SLC7A5, SLC7A7, SLC9A2, SLC9A9, SLC9C1, SLCO1C1, SMAD6, SMC4, SMOC1, SMOC2, SMOX, SMYD1, SNORC, SNRK, SNX21, SNX22, SNX8, SOCS6, SOX13, SOX2, SOX4, SOX6, SOX9, SP110, SP8, SPAG17, SPARC, SPATA22, SPATC1, SPC25, SPNS3, SPON1, SPP1, SPTLC3, SQOR, SRGAP2, SRGAP2B, SRGAP2C, SRGN, SRPX2, SSC5D, SST, ST18, ST6GAL1, ST6GALNAC1, ST8SIA6, STAB1, STIL, STK10, STK32A, STK32B, STON2, STOX1, SUCLG2, SULF2, SUSD3, SUSD6, SV2C, SVIL, SYK, SYNDIG1, TAC1, TAC3, TAL1, TAMALIN, TBC1D2, TBC1D4, TBX2, TBXAS1, TCIM, TCN2, TDRD1, TDRD10, TEK, TF, TFEB, TFEC, TFRC, TGFB1, TGFBR1, TGFBR3, TGM2, THBS1, THSD7B, TIE1, TIMP1, TIPE1, TM4SF1, TM4SF18, TMC1, TMC6, TMEM123, TMEM132C, TMEM144, TMEM156, TMEM165, TMEM235, TMEM63A, TMEM98, TMIGD3, TNFRSF19, TNFSF10, TNIP3, TNNT2, TNR, TNS2, TNS3, TNXB, TP53BP2, TP63, TPCN1, TPD52L1, TPM1, TRG, TRIM22, TRIM38, TRIM5, TRIM54, TRIM59, TRIM62, TRPC7, TRPM1, TRPM6, TSPAN15, TSPAN18, TSPAN4, TSPAN9, TTC6, TTYH2, TXNIP, TYROBP, UGT8, USHBP1, USP53, USP54, USP6NL, UTRN, VASH1, VAV1, VAV3, VCAN, VEGFC, VIP, VIT, VRK2, VSTM4, VWA1, VWF, WASF2, WDFY4, WDR49, WDR86, WHRN, WIPF1, WNT16, WNT2B, WNT4, WSCD1, XYLT1, ZDHHC9, ZFHX3, ZFP36L1, ZFP36L2, ZIC1, ZNF366, ZNF423, ZNF48, ZNF710, ZNRF3
Column: Table_1.csv--Gene
Caption: We used these snRNAseq reference data to derive cell type-specific “marker genes” (illustrated in **Supplementary Table 1**)  Click here for additional data file

Genes (1048): ABCA1, ABCA10, ABCA2, ABCA4, ABCA6, ABCA9, ABCB1, ABCB5, ABCC3, ABCC4, ABCC9, ABCG2, ABTB2, ABTB3, ACACB, ACBD7, ACER2, ACOT11, ACOX2, ACSBG1, ACSF2, ACSL5, ACSS1, ACVR1, ADA2, ADAM28, ADAMTS3, ADAMTS4, ADAMTSL1, ADAMTSL2, ADAP2, ADCY7, ADGRA3, ADGRL4, ADGRV1, ADIRF, ADORA2B, AFAP1L1, AGT, AIFM3, AKAIN1, AKAP13, AKAP7, AKR1C1, AKR1C2, ALDH1A1, ALDH1A2, ALDH1L1, ALOX5AP, ALPL, AMER2, AMOTL1, AMZ2, ANGPTL4, ANKRD29, ANKRD44, ANLN, ANTXR2, ANXA1, ANXA2, ANXA3, AOAH, APBB1IP, APLP1, APOE, APOLD1, AQP4, ARAP3, ARHGAP10, ARHGAP15, ARHGAP22, ARHGAP25, ARHGAP31, ARHGAP6, ARHGDIB, ARHGEF6, ARRB2, ARRDC5, ASIC4, ASPA, ASPN, ATF3, ATP10A, ATP10B, ATP13A4, ATP13A5, ATP1B2, ATP6V1C2, ATP8B4, B4GALT1, BCAN, BCAS1, BCHE, BDH2, BEND7, BEST1, BEST3, BHLHE41, BHMT2, BIN2, BLM, BLNK, BMP2K, BMP7, BMPR1B, BNC2, BOK, BROX, BST1, BST2, BTNL9, C10orf90, C12orf75, C14orf39, C14orf93, C1QA, C1QB, C1QC, C1QL1, C1QTNF1, C1S, C21orf91, C22orf31, C2CD2, C3, CA2, CA4, CABLES1, CACHD1, CACNG4, CACNG5, CALCRL, CALD1, CAPN3, CAPZB, CARD11, CARD8, CARNS1, CASP10, CASS4, CAVIN1, CBR1, CCDC50, CCDC68, CCN2, CCN4, CD109, CD200R1L, CD22, CD320, CD34, CD36, CD38, CD4, CD53, CD58, CD74, CD82, CD84, CD86, CDC42EP4, CDCA7, CDCP1, CDH1, CDH19, CDH5, CDH6, CDK18, CELF3, CEMIP, CERCAM, CFAP251, CFAP47, CFAP54, CFI, CGAS, CHADL, CHRNA2, CHST11, CIITA, CLCN5, CLDN10, CLDN11, CLDN5, CLDND1, CLEC14A, CLEC1A, CLEC3B, CLEC7A, CLIC5, CLMN, CLMP, CMKLR1, CMTM5, CMTM7, CMTM8, CNDP1, CNKSR3, CNP, CNTN2, COL13A1, COL14A1, COL15A1, COL1A1, COL20A1, COL25A1, COL27A1, COL3A1, COL4A2, COL4A3, COL4A4, COL4A6, COL5A1, COL5A3, COL6A1, COL6A3, COL7A1, COL8A1, COL9A1, COL9A2, CORT, COTL1, COXFA4L2, CPED1, CPLX3, CPNE2, CPS1, CREB3L2, CREB5, CRH, CRHBP, CRIP1, CRISPLD2, CRYAB, CRYM, CSF1, CSF1R, CSF2RA, CSF3R, CSPG4, CSRP1, CST3, CTNNA3, CTSC, CTSK, CTSS, CX3CR1, CXCL12, CXCL14, CXorf58, CYBB, CYBRD1, CYP1B1, CYP27A1, CYP2J2, CYTH4, CYTL1, CYYR1, DAAM2, DAB2, DACH1, DACT1, DAPL1, DBNDD2, DCSTAMP, DDR2, DDX60L, DENND2A, DENND2C, DHRS3, DHRS9, DIO2, DIPK2B, DLEU7, DLL4, DNAH11, DNAJB1, DOCK1, DOCK2, DOCK4, DOCK5, DOCK8, DPYS, DUSP1, ECE1, EDN3, EDNRA, EDNRB, EFEMP1, EFHD1, EFS, EGFL7, EHD2, ELF1, ELFN1, ELK3, ELN, ELOVL1, ELOVL7, EMC10, EMID1, EMP1, EMX2, ENPP2, ENPP6, ENTREP1, EPN2, EPS8, ERBB3, ERG, ERMN, ESRRB, ETNPPL, EVI2A, EYA1, EYA2, EYA4, EZR, F13A1, F2R, F3, FA2H, FAM107A, FAM107B, FAM114A1, FAM124A, FAM162B, FAM177B, FAM180A, FAM20A, FAP, FAXDC2, FBLN2, FBLN5, FBN2, FCGR2A, FCGRT, FERMT1, FERMT2, FEZF2, FGD2, FGD3, FGD4, FGD6, FGF1, FGF13, FGFR2, FGFR3, FHL5, FKBP5, FLT1, FLT3, FLT4, FLVCR2, FMNL3, FMO2, FOLH1, FOXC1, FOXN3, FOXO1, FREM1, FRK, FRMD3, FRMD4B, FSTL1, FYB1, GAB3, GAD2, GAL3ST4, GALNT15, GALNT6, GAREM2, GAS2L3, GBP4, GCH1, GCNT1, GFAP, GFRA1, GIMAP7, GIMAP8, GJA1, GJB1, GJB6, GJC1, GLDN, GLI3, GLIS3, GLTP, GLUD1, GLUL, GNA14, GPC3, GPC4, GPC5, GPCPD1, GPER1, GPNMB, GPR149, GPR34, GPR37, GPR37L1, GPR85, GPRC5B, GPRC5C, GPX3, GRAMD2B, GRIK1, GRIN2C, GRPR, GSTM2, GSTP1, GUCY2F, HAPLN1, HAPLN2, HAVCR2, HCK, HCLS1, HEG1, HEPH, HERPUD1, HES4, HEY1, HGF, HHATL, HIF3A, HIGD1B, HIP1, HIPK2, HMCN1, HNF4G, HPGDS, HPSE2, HSD17B3, HSPA2, HTR2C, HVCN1, ICAM2, ID1, ID4, IDUA, IFI16, IFI44L, IFNGR1, IGDCC4, IGF2BP2, IGFBP4, IGSF10, IKBIP, IKZF1, IL13RA1, IL17RA, IL17RB, IL18, IL1R1, IL26, IL33, IL4R, IL6ST, INHBA, IPCEF1, IQGAP2, IRAG1, IRF8, ISM1, ISYNA1, ITGA2, ITGA6, ITGA8, ITGAL, ITGAM, ITGAX, ITGB2, ITGB4, ITGB5, ITIH2, ITM2A, ITPKB, ITPR2, ITPR3, ITPRIPL2, JAG1, KAT2B, KCNH8, KCNJ10, KCNJ2, KCNK13, KCNK17, KCNK2, KCNS3, KCTD12, KCTD9, KIF13B, KIF6, KIT, KLF2, KLF5, KLK6, KLKB1, KLRC3, KMO, KREMEN1, KRT17, LAMA1, LAMA3, LAMA4, LAMB2, LAMC1, LAMP2, LAMP5, LAPTM4A, LAPTM5, LARP6, LAT2, LCN12, LCNL1, LDB3, LDLRAP1, LGALS1, LGALS3, LHFPL2, LHFPL3, LHFPL6, LITAF, LLGL2, LMNA, LMNTD1, LMO2, LPAR1, LPAR5, LPAR6, LPCAT2, LPL, LRAT, LRIG1, LRIG3, LRMDA, LRP2, LRP4, LRRC63, LTBP2, LUZP2, LY86, LYN, MAG, MAL, MAML2, MAML3, MAP3K20, MAP6D1, MARCHF3, MARCKSL1, MBP, MCL1, MCOLN3, MDFIC, MECOM, MEI1, MEIS1, MFSD2A, MGLL, MGST1, MICALL2, MILR1, MKNK1, MLC1, MLKL, MMD2, MMP2, MMRN2, MOBP, MRC1, MROH9, MS4A7, MSI1, MSI2, MSR1, MT1F, MT1G, MT1X, MT3, MTUS1, MUSTN1, MX1, MXRA5, MXRA8, MYCT1, MYL12A, MYL9, MYO1B, MYO1C, MYO1E, MYO1F, MYO3B, MYO5B, MYOM1, MYRF, NBPF14, NCAN, NCKAP1L, NCKAP5, NCMAP, NDRG1, NDRG2, NEDD4, NEDD9, NEK3, NET1, NEURL1B, NFATC2, NFKBIA, NHERF1, NHERF2, NHSL1, NID2, NINJ2, NKAIN1, NKAIN3, NLRC5, NMU, NOD1, NOTCH3, NPFFR2, NPL, NPR3, NPSR1, NRP2, NRROS, NSMCE1, NT5E, NTN1, NTNG2, NTSR2, NUPR1, NWD1, NXPH2, OAF, OGN, OLFML2A, OLFML3, OLIG1, OLIG2, OLR1, OPALIN, OSMR, OSTN, OTULINL, P2RY12, P2RY13, P2RY14, PADI2, PALMD, PAMR1, PAPLN, PAQR5, PARD3, PARD3B, PARP10, PARP12, PARP9, PAX6, PBXIP1, PCDH15, PCOLCE, PCOLCE2, PCP4, PCSK6, PDE4C, PDE7B, PDE8A, PDGFD, PDLIM1, PDZRN3, PEAR1, PENK, PHF21B, PHKA1, PHKG1, PHLDA1, PHLDB1, PHLPP1, PHYHD1, PI16, PIEZO2, PIK3AP1, PIK3CD, PIK3R3, PIK3R5, PILRA, PIP4K2A, PITPNC1, PKP2, PLA2G4A, PLAAT3, PLAC9, PLCB2, PLCB4, PLCE1, PLD1, PLEKHA4, PLEKHA7, PLEKHB1, PLEKHG2, PLEKHG3, PLEKHH1, PLEKHH2, PLIN5, PLLP, PLOD1, PLP1, PLPP2, PLPP3, PLPP4, PLSCR1, PLTP, PLXDC1, PLXDC2, PLXNB1, PLXNB3, PMP2, PMP22, PODXL, POGLUT3, PON2, POSTN, PPP1R13L, PPP1R14A, PPP1R16A, PPP1R3C, PRDM16, PRELID2, PREX2, PRKCD, PRLR, PROCR, PRODH, PROS1, PROSER2, PROX1, PRR5L, PRTG, PSD2, PTAFR, PTGDS, PTGER3, PTGFR, PTH1R, PTHLH, PTPRB, PTPRU, PTPRZ1, PXK, PXN, PYGM, PYGO1, QDPR, QRFPR, R3HDML, RAB34, RAB39A, RADIL, RAMP2, RANBP3L, RAPGEF3, RASEF, RASGEF1C, RASGRP3, RASIP1, RASSF2, RASSF3, RBM47, RBMS2, RELL1, RERGL, RFTN2, RFX2, RFX4, RGCC, RGL3, RGMA, RGPD3, RGS10, RGS16, RGS20, RGS3, RGS5, RGS8, RGS9, RHBDF2, RHOC, RIN3, RIPOR3, RLBP1, RNASE1, RNASET2, RNF135, RNF144B, RNF152, RNF182, RNF220, RNF43, ROBO4, ROR2, ROS1, RP2, RRBP1, RREB1, RTKN, RUBCNL, RUNX1, RUNX2, RYR1, S100A6, S100B, S100Z, SAMD3, SAMD9L, SAMSN1, SCARA3, SCD, SCN4A, SDC2, SDC4, SELENOP, SELPLG, SEMA3B, SEMA3D, SEMA3E, SEMA3G, SEPTIN4, SERPINB6, SERPINB9, SERPINE1, SERPING1, SERPINH1, SFMBT2, SFRP1, SFXN5, SGPP2, SH2B3, SH3BP2, SH3TC1, SH3TC2, SHC4, SHE, SHISA8, SHROOM3, SHROOM4, SLC10A4, SLC12A4, SLC13A5, SLC14A1, SLC15A5, SLC16A12, SLC16A14, SLC16A2, SLC16A4, SLC16A9, SLC19A1, SLC19A3, SLC1A2, SLC1A3, SLC22A3, SLC25A18, SLC25A48, SLC2A1, SLC2A5, SLC30A10, SLC30A3, SLC31A2, SLC38A11, SLC38A5, SLC39A12, SLC39A8, SLC40A1, SLC41A1, SLC44A1, SLC48A1, SLC4A4, SLC5A6, SLC6A16, SLC6A20, SLC6A6, SLC7A1, SLC7A10, SLC7A5, SLC7A7, SLC9A2, SLC9A9, SLCO1C1, SMAD6, SMC4, SMIM32, SMOC1, SMOC2, SMOX, SMYD1, SNORC, SNRK, SNX21, SNX22, SNX8, SOCS6, SOX13, SOX2, SOX4, SOX6, SOX9, SP110, SP8, SPAG17, SPARC, SPATA22, SPATC1, SPNS3, SPON1, SPP1, SPTLC3, SQOR, SRGAP2, SRGAP2B, SRGAP2C, SRGN, SRPX2, SSC5D, SST, ST18, ST6GAL1, ST6GALNAC1, ST8SIA6, STAB1, STIL, STK10, STK32A, STK32B, STON2, STOX1, SUCLG2, SULF2, SUSD3, SUSD6, SV2C, SVIL, SYK, SYNDIG1, TAC1, TAC3, TAL1, TAMALIN, TBC1D2, TBC1D4, TBX2, TBXAS1, TCIM, TCN2, TDRD1, TDRD10, TEK, TF, TFEB, TFEC, TFRC, TGFB1, TGFBR1, TGFBR3, TGM2, THBS1, THSD7B, TIE1, TIMP1, TIPE1, TM4SF1, TM4SF18, TMC1, TMC6, TMEM123, TMEM132C, TMEM144, TMEM156, TMEM165, TMEM235, TMEM63A, TMEM98, TMIGD3, TNFRSF19, TNFSF10, TNIP3, TNNT2, TNR, TNS2, TNS3, TP53BP2, TP63, TPCN1, TPD52L1, TPM1, TRIM22, TRIM38, TRIM5, TRIM54, TRIM59, TRIM62, TRPC7, TRPM6, TSPAN15, TSPAN18, TSPAN4, TSPAN9, TTC6, TTYH2, TXNIP, TYROBP, UGT8, USHBP1, USP53, USP54, USP6NL, UTRN, VASH1, VAV1, VAV3, VCAN, VEGFC, VIP, VIT, VRK2, VSTM4, VWA1, VWF, WASF2, WDFY4, WDR49, WDR86, WHRN, WIPF1, WNT16, WNT2B, WNT4, WSCD1, ZDHHC9, ZFHX3, ZFP36L1, ZFP36L2, ZIC1, ZNF366, ZNF423, ZNF48, ZNF710, ZNRF3
Column: Table_1.csv--Ensembl_gene_ID
Caption: We used these snRNAseq reference data to derive cell type-specific “marker genes” (illustrated in **Supplementary Table 1**)  Click here for additional data file

Paper: PMC9231610
